Paper: PMC10108447
Source: Rummagene, which extracts columns of genes from supplementary tables. Genes are given as human symbols even where the study used another organism, and not in the table's order.

Column: 12967_2023_4114_MOESM5_ESM.xlsx-blue-Gene_Name
Caption: 3A. A list with all the proteins associated with each WGCNA module (Additional file **5**)  Additional file 5: Table S3. A list with all the proteins associated with each WGCNA module
Genes (188): TNC, ARPC3, GPI, FBN1, PSMA4, S100A8, RAP1B, IL18, PTX3, S100P, HNRNPC, RAB1B, ATP1A1, VPS26A, DDT, AEBP1, IGF2R, H2BC11, FGB, MYO1F, YBX1, CTSH, MTPN, PSME2, HSP90AB1, ARPC4, CTSB, CAPN1, MYH9, ANXA3, PDIA6, TREM2, LMNB1, GHR, PRTN3, LTA4H, PSMB10, WARS1, COL15A1, CPNE3, AQR, HSPA4, ARHGDIB, PSMA1, FERMT3, ARL8A, H2AC20, C1QA, RPLP1, DERA, CORO1A, AZU1, TUBA1C, TKT, RAB1A, PSMB4, FGG, LGALS1, PSMB3, MPO, TALDO1, SEPTIN6, ACTC1, ACTB, ARPC1B, LCP1, TUBA1B, RPS3, LAMC1, CTSS, GNS, HP, CAPG, MNDA, ARF4, S100A11, CDC42, ACTR2, RHOG, GRN, FKRP, LMNA, GMFG, RBBP4, CRP, IQGAP1, ALDOC, APRT, TNFAIP6, PPP1CA, EEF2, TIMP3, GCA, RALA, FKBP1A, NCF2, GUSB, PSMA3, PTPN6, MMP8, NCF4, CAPZA1, DEFA1, F9, CCT3, ANXA1, SRGN, TIMP1, VIM, TFRC, CDA, SAA2, CFHR2, LCN2, CANX, YWHAH, S100A9, LGALS3BP, H3C1, KRT16, GRB2, HTRA1, CTSG, MRC1, MAN2B1, GAPDH, PIGR, ARPC2, PLS3, GSTO1, GSTP1, ACTR3, CTSC, ANXA6, H2BC12, CFHR5, SDK1, ATP5F1B, ARPC5, CAMP, FGA, ITIH3, PSMB9, SERPINB1, H2AZ1, CAPZB, PSMA5, SERPINB10, SECTM1, PRKCSH, TLN1, PSMB8, CYBB, LYZ, CSF1, P4HB, PSMB2, HSPA13, PGK1, FLNA, LDHA, NAMPT, GYG1, NUTF2, IFI30, PSMD2, MACROH2A1, H4C1, RNASE4, VSIG4, SPP1, LTBP2, ACTN1, PLA2G2A, LBP, SORT1, PGAM1, PSMA7, PSME1, APOBR, PLD3, GCLC, ALDOB, CALR, SERPINA5, IL1RN, PKM, ACTBL2

Column: 12967_2023_4114_MOESM5_ESM.xlsx-brown-Gene_Name
Caption: 3A. A list with all the proteins associated with each WGCNA module (Additional file **5**)  Additional file 5: Table S3. A list with all the proteins associated with each WGCNA module
Genes (107): EMILIN2, C4BPA, EPHA1, KLKB1, CNTN3, GOLM1, FCN3, APCS, HLA-A, MMP1, A2M, GP1BA, IGFALS, CPN2, APMAP, PCYOX1, TCN1, VWF, C4BPB, PYGL, FCGBP, IGF1, RAB10, ACLY, CFHR1, ALB, PCMT1, ALCAM, INHBC, CPB2, APOC4, C8B, PRDX5, GLUL, AHCY, SPP2, MERTK, SAA1, EFHD2, KRT6C, EEF1G, H6PD, MMP3, IGFBP2, F7, CPN1, SERPINB8, FLT4, NRP2, ACE, SVEP1, APOE, HCLS1, CFH, MYL6, PLG, MASP1, C5, CFI, LPA, GGT5, ADGRF5, DSP, TIMP2, C4A, C8A, LGALS3, MXRA5, ENPEP, XRCC5, PFKL, SEPTIN2, EIF5A, ERN1, C8G, MAN2A1, HEXA, C7, PSMA6, OAF, ADAMTS13, IGFBP3, LDHB, HSP90B1, HPRT1, NIBAN1, PDCD6, H2AC21, F11, COL2A1, MYO7B, SERPINA10, APOC2, SELENOP, APOC1, TNN, ADAMTS2, EIF3G, HLA-B, APOB, CFHR4, CHI3L2, COLEC11, FCN2, CHI3L1, GANAB, APOF

Column: 12967_2023_4114_MOESM5_ESM.xlsx-green-Gene_Name
Caption: 3A. A list with all the proteins associated with each WGCNA module (Additional file **5**)  Additional file 5: Table S3. A list with all the proteins associated with each WGCNA module
Genes (52): PIK3IP1, CAPN2, MXRA8, COL4A1, IL6ST, B3GNT2, S100A4, PPIA, THY1, SIRPA, RAC1, LOX, ITGB2, PLEC, ANXA2, ANTXR1, CORO1C, LILRB5, GLOD4, ENG, CCN3, SUSD5, MFGE8, SPINT1, SLC38A10, RNPEP, ADGRG2, ENOPH1, LASP1, PDCD6IP, ITGB1, MMP14, BLMH, GPNMB, CADM1, PRCP, ANXA5, CFL1, FABP4, ASPN, DCN, PEBP1, CLSTN1, MMP9, NCAM2, DBI, CD84, PLEKHO2, COL6A2, DPYSL3, DPYSL2, SH3BGRL

Column: 12967_2023_4114_MOESM5_ESM.xlsx-magenta-Gene_Name
Caption: 3A. A list with all the proteins associated with each WGCNA module (Additional file **5**)  Additional file 5: Table S3. A list with all the proteins associated with each WGCNA module
Genes (26): GNPTG, RAB7A, CAPZA2, CA1, CETP, PYCARD, ARF3, UBA1, RHOA, RAN, RNASET2, PGLS, MYL12B, HK3, GLIPR2, RAC2, HSP90AA1, LAP3, VAT1, UGP2, MMRN2, ACTN4, MVP, GNAI2, PZP, QSOX1

Column: 12967_2023_4114_MOESM5_ESM.xlsx-pink-Gene_Name
Caption: 3A. A list with all the proteins associated with each WGCNA module (Additional file **5**)  Additional file 5: Table S3. A list with all the proteins associated with each WGCNA module
Genes (33): ERP29, LILRA3, FAP, ST13, YWHAQ, EZR, ARHGAP1, ITGA5, YWHAG, LTF, LOC102724971, ARHGDIA, GNB2, HAVCR2, TYMP, PRKAR1A, FCGR3B, MARCO, HLA-C, HEXB, PSMA2, GBE1, HLA-DRB1, HLA-DRA, DPP3, KRT72, FCGR3A, LRRC15, SLIT1, KRT9, PRG4, NPEPPS, ANXA4

Column: 12967_2023_4114_MOESM5_ESM.xlsx-red-Gene_Name
Caption: 3A. A list with all the proteins associated with each WGCNA module (Additional file **5**)  Additional file 5: Table S3. A list with all the proteins associated with each WGCNA module
Genes (47): CDH1, NOTCH3, CDH2, SLC6A20, F13A1, COLEC10, CFD, HPR, PGM3, PON3, SNED1, ATF6, PAPLN, SCGB3A1, B4GALT1, HGFAC, TOM1, SBSN, CA6, TGFBR3, PRG2, RNASE2, SERPINF1, CTSF, PROC, CCT7, GALC, ATP6V1B2, PLA2G7, ANTXR2, DPEP2, LAMB1, H3C15, NEO1, FAH, AGA, NSF, OSTF1, PVR, C4B, IHH, IGF2, CCDC126, HMCN1, MT2A, ACTR1B, DMKN

Column: 12967_2023_4114_MOESM5_ESM.xlsx-turquoise-Gene_Name
Caption: 3A. A list with all the proteins associated with each WGCNA module (Additional file **5**)  Additional file 5: Table S3. A list with all the proteins associated with each WGCNA module
Genes (228): CTBS, THBS4, LRP1, DSG2, CD163, COL6A3, ADIPOQ, OMD, OGN, MINPP1, SLC3A2, BTD, ECRG4, TAGLN, SHBG, GP2, TTR, ROBO4, CD109, PLXNB2, FGFBP2, LYPD3, CTSZ, IMPA1, TIMD4, GSN, COL1A2, SPARCL1, MELTF, PROZ, GSS, COMP, PI16, MRC2, GUCA2A, ABI3BP, VCP, B4GAT1, BST1, DSG1, CHAD, MBL2, CPQ, EXTL2, HAPLN1, IGFBP5, AOC3, GNPDA2, APOD, HLA-DPA1, CNMD, KREMEN1, ATP6AP1, RNASE1, LTBP1, GKN1, ENPP2, IL1RAP, SERPINA4, ISLR, SCGB1A1, HYOU1, PLXDC1, MB, COL1A1, CNTN1, GOT1, UAP1, KRT10, ICAM3, ART4, HEG1, CKB, ITGAV, TGFBR2, HAPLN3, PLXDC2, NOTCH2, KYNU, LAMB2, CDH11, CD300A, MCAM, UMOD, APOH, CILP, DPT, ALDH1A1, PTPRG, NT5E, PLA2G15, CLEC3B, KRT2, SERPINA7, PROCR, CLIC4, AXL, SOD3, KRT14, ERAP2, PRNP, CEMIP, ACAN, COL14A1, ITIH1, NID2, FUCA2, PTPRJ, NCAM1, PTGDS, LMAN2, IDS, AGT, IGFBP4, CD58, HAS1, BGN, CRTAC1, MGP, FMOD, FOLR2, ITIH2, PCSK6, NAGLU, GM2A, ECM2, CCN5, CD93, NEGR1, ADA2, DPP4, PAM, SERPINA6, YIPF3, KRT5, HSPB1, GAS6, SPINK1, COLEC12, ART3, NECTIN1, APOA4, KRT77, B2M, EGFR, SERPINF2, SOD1, FGFR1, CDH13, TPPP3, MSLN, JAML, FHL1, LYVE1, CD248, PDGFRA, CNTFR, AZGP1, PECAM1, AMY1A, CD44, CDON, OSMR, MEGF8, CACNA2D1, SSC5D, TXNDC5, REG1A, COL12A1, VASN, CD81, FN1, COL6A1, BOC, MFAP5, DCD, ANGPTL2, PEBP4, CHIT1, AGRN, OSCAR, IGFBP6, CD59, DBH, KRT1, GGH, IGFBP7, PPIC, CST6, DSC1, NUCB1, CTHRC1, EFNB2, ICOSLG, PCOLCE2, PENK, DAG1, LAMP1, CILP2, LUM, NCKAP1L, SCUBE1, SCRG1, CSPG4, CD55, AFM, VCAN, PEPD, CHL1, DKK3, COL4A2, RBP4, STEAP4, PDGFRB, THBS3, CDH6, MAN1A1, POSTN, CCN2, NBL1, COL11A2, IGLL1, FBLN2, PDCD1LG2, DSC2, LILRB4, MYOC, FAM3C

Column: 12967_2023_4114_MOESM5_ESM.xlsx-yellow-Gene_Name
Caption: 3A. A list with all the proteins associated with each WGCNA module (Additional file **5**)  Additional file 5: Table S3. A list with all the proteins associated with each WGCNA module
Genes (79): ENO1, UBE2L3, YWHAZ, RAB5A, PFN1, CLTC, PRELP, NUDT5, FABP3, IDH1, BPGM, RAP2B, HBG1, PPP2R1A, PGM1, RAD23B, ENO2, ATP6V1A, PRDX6, EIF4A1, THBS1, TUBB4B, FSCN1, PRDX2, CD47, GDI2, UFM1, PPP3CA, VNN1, PNP, CLIC1, TXN, HNMT, PSMB6, MSN, MIF, CSTB, TUBB, HSPA1A, PDIA3, CORO1B, SLC4A1, RPS9, PPP1R7, CALM1, CNDP2, GPX1, CLIC5, RPLP2, UBB, ESD, PARK7, HBB, TXNL1, DBNL, TXNDC17, CAST, TAGLN2, S100A10, TPI1, KCTD12, KPNB1, RPLP0, HBA1, PPP2CB, FTL, SH3BGRL3, ABRACL, PGM2, ADAM10, PRDX1, NDRG1, FTH1, BCAT1, GDI1, CA2, SERPINB9, HBD, NNMT

Column: 12967_2023_4114_MOESM3_ESM.xlsx-Sheet1-Genes
Caption: (Table 2). In proteomics, the number of trusted proteins expressed was 979 (Additional file **3**)  Additional file 3: Table S1. In proteomics, the number of trusted proteins expressed was 979
Genes (889): H2AC20, KRT2, PLXDC1, CDON, CD300A, GALC, APOA1, B4GALT1, ACTC1, PLS3, HAPLN3, SERPINF1, ACTB, ISLR, MSLN, DPYSL3, EFHD2, C3, BPGM, PFKL, NEGR1, ACTN4, CDH1, CDH11, HSP90AA1, HSPA8, ERP29, NAGLU, NAMPT, ARF4, RNASET2, DDT, DSC1, MB, RPLP2, UFM1, COL1A2, SAA2, ACTN1, PSMA7, FUCA1, PRNP, HSPB1, TXNDC17, CILP, HRG, LAMC1, CSTB, DPP3, SERPINC1, RPS6KA3, PRKCSH, PPP1CA, TOM1, EEF1A1, FETUB, ORM2, RNH1, GAA, AEBP1, FCGR3A, C1QC, PNP, MERTK, VASN, HSPA4, VCP, MMP14, TTR, C4BPB, FBLN1, GGH, C4A, EFNB2, ARPC3, CD59, YWHAG, GDI1, PENK, CHI3L1, COL15A1, ALDH1A1, GPNMB, HSPA1A, HLA-B, SEPTIN6, ANXA6, C6, NOTCH3, PROC, CA2, SLC3A2, UBB, CLIC4, H2BC11, MAN2B1, KRT9, ACTBL2, ADA2, KRT10, LILRB5, FABP3, HLA-DRA, PTGDS, ADAM10, AGA, CDA, S100A4, APOH, APRT, TUBB4B, CLTC, AHCY, HAVCR2, PROCR, FGFBP2, DEFA1, PRELP, APOA2, PTPRC, THY1, HEXA, ENG, CLEC3B, PDGFRB, TUBA1C, PSMD2, FCN3, ITIH3, ALDOA, IGF2R, LYVE1, OMD, FGB, AGT, GOT1, THBS1, CTSH, ACTR3, H2AC21, EFEMP2, ORM1, CAPZB, MFGE8, SOD1, FBLN2, PSMB4, HSPG2, PTX3, PGM2, PSMB3, PON3, COLEC11, LOC102723407, MYL6, SPP1, UBA1, CD248, PGLYRP2, PSMA1, CFL1, SLIT1, AQR, MELTF, CORO1A, MSN, PLXDC2, YWHAZ, C1RL, FGG, GNPDA2, S100P, H4C1, CTSC, COTL1, NRP1, LAMB2, PRDX1, TPI1, LGALS3, KYNU, SPARC, JCHAIN, PCYOX1, NCAM1, SELENOP, SAA1, PAM, CD109, CAPZA2, CLIC5, CANX, MYH9, LYPD3, CD93, ITIH1, B3GNT2, ACTR2, RAB7A, BOC, S100A9, F10, IMPA1, VCAM1, GNB2, C1R, PEPD, TNN, CALR, KNG1, IGFBP5, CADM1, HEXB, TAGLN, PLXNB2, MASP1, PDGFRA, C8B, GPX1, TGFBI, ECM2, AMY1A, CFB, HP, PYCARD, UBE2L3, CAMP, RPS9, RAB1A, IGFBP6, STEAP4, ENOPH1, FSCN1, IFI30, CD5L, MRC1, RNASE2, FAP, KLKB1, PLEKHO2, GNPTG, CTSD, CPN1, CD47, CACNA2D1, RHOG, GAPDH, SLC4A1, CNTN1, TREM2, FKBP1A, CNTFR, HNRNPC, F5, CKB, FUCA2, CDH6, PRKAR1A, PTPRJ, CYRIB, HMCN1, IL1RAP, ITGAM, CPNE3, COL6A2, HPRT1, LMNB1, SERPINA10, MACROH2A1, PIK3IP1, APOF, COL6A1, ASPN, PRDX2, ZNF555, DPP4, DPT, IGLL1, KRT77, FMOD, GPLD1, COL12A1, CTSS, GANAB, PZP, THBS3, ERAP2, HGFAC, EGFR, PSMA2, WDR1, PPP2CB, CETP, ATP6V1B2, PAPLN, TXNDC5, IGLL5, CD55, PLA2G7, PYGL, SSC5D, OGN, F2, PLIN3, MMRN2, GNS, KRT1, RPLP0, SECTM1, VAT1, APOE, RP2, EZR, IL6ST, PTPRG, PPIC, ROBO4, RAP2B, ARPC4, PLA2G15, MEGF8, PI16, DBH, ACAN, IGFBP2, GRN, PSMA5, MASP2, RNASE1, SERPINA4, SERPINA6, THBS4, SERPINF2, YWHAE, SCRG1, ALB, POSTN, ATP6V1A, ADIPOQ, MYL12B, S100A8, SOD3, ITGB2, VIM, TCN1, PSMB6, GP1BA, ICAM1, HAS1, ANXA5, GAS6, F13A1, NBL1, SELL, PROZ, SUSD5, AOC3, INHBC, CA1, PARK7, PROS1, CPN2, NID2, HCLS1, CAST, CFI, CD163, ITIH4, CSF1R, PLTP, NPEPPS, SERPINA5, ALDOB, NIBAN1, ALCAM, RAD23B, H6PD, EEF2, ARPC5, CTSZ, HSPA5, BCAT1, NT5E, COL14A1, DMKN, CORO1C, LCN2, ARF3, TAGLN2, ITGA5, BCHE, CDC42, GDI2, NCKAP1L, C9, CRTAC1, F11, A2M, CLU, HBB, TGFBR3, CST6, MFAP5, ANTXR1, CST3, UGP2, SERPINA3, GRB2, FN1, APOA4, PPIA, YWHAB, MCAM, KRT5, COL2A1, LAMP1, FAM3C, VPS26A, PCOLCE, TUBA1B, TWF2, OAF, PRCP, CTBS, COL1A1, ERN1, C1S, ARL8A, PSMB10, ICAM2, DBNL, GSN, PSAP, CNTN3, CCT3, H3C15, RAB1B, CFH, LILRA3, HSP90B1, FSTL1, DCD, ANXA1, GLOD4, LRG1, PLA2G2A, PGM1, IGF1, MYO7B, MMRN1, CTHRC1, VSIG4, LAMB1, CLIC1, RBBP4, P4HB, MGP, AZGP1, TYMP, SEPTIN2, A1BG, RAP1B, OLFM1, TUBB, NOTCH2, GMFG, ADAMTS2, HSP90AB1, LTBP2, UMOD, LOC102724971, FERMT3, NCF2, LMNA, PGAM1, FKRP, PSMA4, PEBP4, CFHR4, PDIA6, GGT5, HTRA1, EMILIN2, LDHB, VCL, MMP2, SLC38A10, COL4A1, C1QA, SHBG, ARPC2, ITGAV, REG1A, SDK1, LAMP2, KCTD12, PSMA6, ABCC4, IQGAP1, PIGR, RPS3, SH3BGRL3, SERPINB6, CCN2, LPA, WARS1, NNMT, S100A10, PRG4, ATP1A1, MTPN, AMBP, PSMB8, PSMA3, APOD, PTPN6, NUDT5, FHL1, NCAM2, CRP, SIRPA, APOBR, LUM, ABI3BP, SERPINA1, TPPP3, CDH5, MAN1A1, F9, ANXA3, CHL1, CPB2, C2, KRT14, PLD3, B2M, SPINK1, HYOU1, CAPZA1, HEG1, GSS, F7, GLIPR2, HLA-DPA1, MPO, MIF, AXL, LILRB4, HSPA13, SRGN, CFHR5, CYBB, IDH1, VWF, PDCD6IP, TXN, OSCAR, CTSL, AFM, EFNB1, TNXB, EIF3G, CRISP3, NEO1, CFP, SERPINA7, IDS, PCSK6, SCGB3A1, LASP1, FCGR3B, IGFBP3, LGALS1, AZU1, LTBP1, ENO1, GP2, CEMIP, CPQ, SH3BGRL, H2BC12, EIF4A1, PEBP1, DBI, NRP2, CNMD, CALM1, SELENBP1, DPYSL2, CLSTN1, IGFALS, IL1RN, RNASE4, ALDOC, CAPN1, ICAM3, FLT4, APOL1, APOC3, C1QB, ENO2, GPI, HBD, MMP3, PGM3, ITIH2, ST13, C4BPA, LMAN2, FABP4, HBG1, BTD, OLFML2B, PPP1R7, NUTF2, SERPINB10, CTSG, GC, ADGRG2, SPP2, TALDO1, SPARCL1, PRDX5, VCAN, PKM, ART3, GHR, SCGB1A1, CCDC126, ESD, FGFR1, MYOC, CHI3L2, C8G, CCN5, TNFAIP6, ECRG4, ICOSLG, HPX, EFEMP1, GUSB, BLMH, CAPG, COMP, NDRG1, CAPN2, LYZ, FTL, YIPF3, F12, COL3A1, RALA, QSOX1, CORO1B, SBSN, MT2A, DSG1, AHSG, LAP3, NPC2, COLEC10, RBP4, PDCD6, FCGBP, SERPINB9, CSPG4, NECTIN1, ARHGDIA, DERA, CTSB, RAB10, SERPINB8, PON1, RAC2, FOLR2, OSMR, CNDP2, KRT72, MNDA, ATP6AP1, PLEC, HLA-A, H3C1, PDIA3, NUCB1, ANXA4, GSTO1, CFHR1, CILP2, PSMB2, ADAMTS13, RAB5A, ENPEP, MMP1, ATF6, SNED1, LOX, ACE, AHNAK, ARHGAP1, PRDX6, PCOLCE2, PPP2R1A, PECAM1, MAN2A1, MARCO, LCP1, COL6A3, GCA, COL5A3, CCN3, OSTF1, APOC4, C8A, CHGA, APOB, SERPINB1, PSMB9, HLA-DRB1, ABRACL, COL5A1, TF, ATP5F1B, PSMB1, GM2A, GCLC, COL11A1, GYG1, IGFBP4, NSF, GLUL, MST1, HBA1, CD84, GSTP1, MVP, PRTN3, APOM, TKT, FTH1, SLC6A20, GKN1, PSME1, C5, CA6, TIMD4, NCF4, TIMP2, CDH13, CCT7, APCS, C4B, TLN1, B4GAT1, RPLP1, APOC2, PFN1, LCAT, ANGPTL2, SORT1, IL18, ADGRF5, BST1, RAC1, MXRA5, TXNL1, ERAP1, PLG, GPX3, COL4A2, LTF, PGK1, SPINT1, KREMEN1, LDHA, SERPIND1, MBL2, IGF2, ITGB1, FLNA, CD81, ART4, RHOA, TIMP1, SAA4, LTA4H, GOLM1, MXRA8, PSME2, DAG1, ARPC1B, BGN, UAP1, F13B, SEMA4B, CDH2, CD14, PDCD1LG2, ARHGDIB, HNMT, HAPLN1, TFRC, SCUBE1, ANTXR2, PPP3CA, SOD2, XRCC5, ANXA2, C7, EXTL2, JAML, CD58, DSC2, CNDP1, COLEC12, H2AZ1, KRT6C, FCN2, CP, ENPP2, YWHAH, EPHA1, PGLS, TGFBR2, IL18BP, EEF1G, HPR, COL5A2, HLA-C, APOC1, CHIT1, FBN1, DCN, PVR, RNPEP, HK3, ACLY, S100A11, ACTR1B, MMP9, GBE1, PLXNB1, MMP8, CFD, DSP, IGFBP7, DPEP2, LGALS3BP, MINPP1, HABP2, FAH, LBP, CHAD, PCMT1, RAN, LRP1, MRC2, DSG2, ATRN, IHH, ANPEP, PRG2, GNAI2, FGA, CAP1, SERPING1, CD44, CTSF, AGRN, TIMP3, APMAP, ECM1, LRRC15, VNN1, GUCA2A, TNC, CSF1, VTN, YWHAQ, COL11A2, SVEP1, CFHR2, PTPRM, DKK3, KPNB1, EIF5A, YBX1, KRT16, MYO1F

Column: 12967_2023_Article_4114.nxml--Genes; 12967_2023_4114_MOESM4_ESM.xlsx-T_N-Genes
Caption: (Fig. 1B). Attached is a table for converting the gene symbol protein ID (Table **2**)  the conversions gene symbol-protein IDIGLV7-46IGLV3-9IGHV1-3AGRNCHADICOSLGCILPCNMDEFEMP2IL18BPIGKV1-5IGLV1-44IGLV1-51IGLV2-23HBDTHY1SHBGSERPINA7ITGB1COL5A2GSNSOD3MGPSPARCHAPLN1MBL2COL11A1XRCC5VCANKRT5COL11A2B4GALT1ACANPDGFRACD58OGNCOL5A1IGFBP6IGFBP5PCSK6TGFBR2PTGDSTHBS3COMPMMP14RAD23BCDH6CDH13UFM1UBE2L3CTBSTAGLNDSG1ART3FHL1ENPP2BLMHDPYSL3GAS6PON3ADIPOQFSCN1PI16ABI3BPCILP2SCUBE1TXNDC5GNPDA2KREMEN1SCGB3A1PEBP4MYOCMXRA8BOCFGFBP2GLOD4CD248IL1RAPCNTN3MRC2HEG1CORO1CNOTCH3MINPP1LYVE1MYO1FMAN2B1ARPC5GMFGAQRNRP2H2BC12H2AFYLDHAPENKFGAFGBFGGCRPTFRCALDOBS100A8MPOATP5F1BS100A9GPIH2BC11CTSDCTSBHNRNPCCTSGVIMCSF1LTA4HH2AZ1SAA2SRGNSPP1ANXA3IFI30LCP1PLS3PRKCSHPLA2G2APKMGNSLBPIL1RNPGAM1AZU1MMP8MRC1RPS3PRTN3CTSSPSMA1S100PPTX3CANXGCAGRNTKTDDTSERPINB1CDATIMP3CFHR2TALDO1CAPGPSMB10MNDAGYG1SERPINB10HSPA13CAMPARHGDIBCTSCDEFA1ACTBCDC42LYZNUTF2H4C1RAB1AGRB2H3C1GSTO1LCN2TNFAIP6YWHAHAPOBRSEPTIN6NCF4HIST2H2ACFERMT3PLD3HTRA1ARL8ASORT1CFHR5FKRPTREM2VSIG4
Genes (176): H3C1, CFHR2, TFRC, CTSB, MNDA, PI16, PRTN3, HBD, EFEMP2, MRC1, PDGFRA, FGA, LYVE1, LCN2, GNS, DDT, CNTN3, MINPP1, SCUBE1, ADIPOQ, ALDOB, TKT, VIM, H4C1, BOC, GCA, PLD3, SAA2, XRCC5, FKRP, PCSK6, SERPINA7, CANX, ANXA3, PON3, TALDO1, PLS3, AGRN, PGAM1, HAPLN1, DPYSL3, RAD23B, FERMT3, THBS3, IL1RAP, CNMD, GPI, GSTO1, PTGDS, TREM2, SRGN, UBE2L3, COL11A1, GLOD4, OGN, FGFBP2, LTA4H, PENK, IL1RN, MYO1F, S100A9, NUTF2, CDH13, SORT1, AZU1, CAPG, GRB2, CDA, TAGLN, UFM1, VSIG4, ITGB1, IL18BP, GAS6, COMP, COL5A1, B4GALT1, CILP, APOBR, HSPA13, SHBG, NCF4, CD248, DSG1, VCAN, CORO1C, CDC42, IGFBP6, SPARC, CD58, MXRA8, CTSD, CFHR5, H2BC11, S100A8, TIMP3, NOTCH3, AQR, KRT5, CTSC, HEG1, ARPC5, PSMB10, CHAD, SCGB3A1, LBP, ICOSLG, GNPDA2, ENPP2, MMP8, ABI3BP, MRC2, MYOC, COL11A2, YWHAH, IFI30, ACAN, ACTB, CSF1, RAB1A, GMFG, ARHGDIB, GRN, DEFA1, FGB, SOD3, THY1, SPP1, PLA2G2A, CTBS, CTSS, MAN2B1, PEBP4, MMP14, HTRA1, RPS3, FHL1, HNRNPC, GYG1, IGFBP5, MBL2, PRKCSH, SERPINB10, COL5A2, CTSG, GSN, LDHA, PTX3, ARL8A, MACROH2A1, CDH6, H2AZ1, LYZ, TXNDC5, FSCN1, MPO, NRP2, H2BC12, MGP, BLMH, ATP5F1B, H2AC20, TNFAIP6, SEPTIN6, PSMA1, S100P, TGFBR2, SERPINB1, CILP2, PKM, FGG, LCP1, KREMEN1, ART3, CAMP, CRP
